Paper: PMC10906995
Gene lists read by software from the paper's tables and supplementary files (Rummagene). Names were converted to human gene symbols, whatever the organism studied; row order is not kept.

Column: elife-89740.nxml-Table_1-Terms_mouse
Genes (27): IL7, IL20, IL25, IL13, TXLNA, IL34, IL15, IL17F, IL9, IL16, IL17A, IL31, IL27, IL22, IL5, IL19, IL24, CCL2, IL4, IL6, IL11, IL3, IL33, IL21, IL10, IFNL3, IL18
